Paper: PMC12149050
Gene lists read by software from the paper's tables and supplementary files (Rummagene). Names were converted to human gene symbols, whatever the organism studied; row order is not kept.

Column: 12672_2025_2845_MOESM2_ESM.xlsx-Sheet_1-Supplementary_File_2_Descriptive_Statistics_of_Fine_Immune_Parameters_for_Selected_Gene_Mutations_in_MDS
Genes (7): TET2 ASXL1 RUNX1 U2AF1 BCOR SF3B1 TP53
